Paper: PMC12752551
Source: Rummagene, which extracts columns of genes from supplementary tables. Genes are given as human symbols even where the study used another organism, and not in the table's order.

Column: ADVS-12-e08481-s002.xlsx-Proteins-Unnamed_2
Genes (369): KRT17, SBF1, NVL, LUC7L3, RICTOR, SFMBT2, TCAF1, AP2A2, TBC1D10B, THSD4, ACSL1, ZNF687, ENAH, PTPN3, ASPH, ZNF598, SRSF6, CHERP, GIT1, CTNNA1, DARS2, GNL2, SRRM1, SAFB, MACF1, ABCE1, PNPLA6, CHUK, SAFB2, PRPF8, RPGRIP1L, MTIF2, ACSS2, RBM26, RPL29, ACLY, RANBP9, SUPT5H, EFTUD2, WDR77, DMBX1, PRKD1, MED25, TTC27, UNC13B, CCNK, MCM4, TJP3, KRT9, DOCK7, U2SURP, ZBTB4, RNPEP, HK2, GCN1, PML, NAA15, KIF18A, LTBP4, GTF2F1, ARHGEF1, GSN, TUBB, MTCL2, XRN2, WWC3, JAK1, HBS1L, CCNL1, SPTAN1, CYFIP2, TBKBP1, ZC3H18, MTHFD1L, A2M, FRYL, RBM10, PVR, MTRR, MGA, ISG15, DHX8, ZNF281, COL18A1, EIF2B5, MIOS, CPSF2, ZC3HAV1, NUMA1, CMTR2, EHBP1, NXF1, NFX1, CAPN7, MTREX, RPS6, RBM39, RTF1, RPL8, RBM27, RPL27A, SLC25A12, NCKIPSD, HSP90AA1, RPL4, ASMTL, DHX40, DDX31, OGT, PHC3, AP2B1, RIOX1, IPO7, CCAR2, PALS1, ATP2A2, UNC45A, E2F7, CEP85, BOP1, KIF18B, NOP2, KRIT1, HSPA2, EIF2D, PSMD2, TET2, GEMIN4, SF3B1, SCAF8, TREX1, CUL1, RBM5, UTP14A, IPO5, HLTF, PARP1, ACTB, LLGL1, MPHOSPH10, RAI14, TOP1MT, MYO10, RFWD3, PHLDB1, SATB2, DHX36, NPEPPS, HPX, CCDC88C, IQSEC2, AP3D1, PARD3, KIFC3, RPL23A, ALB, XPO1, POLRMT, VIM, ACTA1, RPS6KA1, GNS, MATR3, PRRC2A, SMARCC1, MARS1, KDM1A, SFSWAP, PARP9, SF3A1, TCOF1, DCD, ZNF638, H4C1, DDX41, CDC5L, DHX37, POLR2A, HOOK3, MFN1, JUP, DNAAF5, CEP170, DHX9, FLG2, SVIL, GART, TRIM32, KRT14, LARP1, TOP3A, MOV10, FBLL1, SGPL1, KIFC1, EPS15L1, AACS, GTPBP4, PKN3, WDR26, HSP90AB1, CACTIN, HNRNPU, DTX3L, MYH9, FAM111B, CDK11A, SPECC1L, ADAR, RINT1, C8G, MSH6, PELP1, IRF2BP1, CAPRIN1, YTHDC1, NOM1, GANAB, DSP, UBE3C, EIF3A, RPL23, MARCKS, SFPQ, IKBKB, MYO5A, PRRC2C, U2AF2, OGDH, SMARCAL1, C3, NHSL3, MAP7D3, FLII, ESYT1, CCAR1, RRP12, SART1, GATAD2A, RFC1, UPF2, SUPT16H, LIG3, PRPF40A, HSPA4, ACTN4, BCLAF1, MCM5, LMNA, DDX20, KRT16, DYNC1H1, RIOK2, ARHGAP39, SMG6, XPOT, IPO8, AXL, EEF1A2, ZNF579, DDX46, MX2, ITIH1, SRSF8, NOA1, CHD4, LAMC2, TOP1, ERF, WDR6, SCAF11, DDX21, FASTKD5, SLC38A2, UBA52, ERAP1, HELLS, MSH2, RBM25, MYOF, PLD1, KRT5, SF3B2, KRT74, PLEKHA7, LAMB3, AZGP1, PARP4, TRIM28, DDX60, EIF4B, LYZ, HKDC1, EEF2, WASF2, EIF4ENIF1, CPSF1, TNIP1, CDK11B, ZNF462, ZSCAN29, PSMD1, ZYX, RASAL2, RPS23, RPS6KA4, HDLBP, USP15, WDR11, NUCLEOLIN, OSBPL7, SPTBN1, ERC1, HNRNPUL1, FAM120A, HSPA5, NOC2L, SNRNP200, TUBA1B, MYO9A, KRT1, PTPN13, SRPK1, EXOSC10, SMARCA5, SLTM, POTEF, RBM15B, DBN1, STIM1, DDX17, ATP1A2, SRRM2, KRT6B, ZFP91, TRIP12, HCFC1, FAM120B, CDK13, RPA1, TUBB4A, MYH8, UBA1, UBAP2L, DDX60L, PLEKHA6, GNAI2, LSS, SERPINC1, SWAP70, H1-3, GPATCH1, JADE1, DHX15, PRMT5, GTF2I, PLEC, RPL35, HMMR, CUL7, OSBPL6, LUC7L2, CLIP2, SF3B3, RPS4X, LSG1, UPF1, METTL16, KANK2
